Paper: PMC10784521
Source: Rummagene, which extracts columns of genes from supplementary tables. Genes are given as human symbols even where the study used another organism, and not in the table's order.

Column: 41420_2023_Article_1774.nxml--Adhesion_Up
Caption: over-represented KEGG pathways are those associated with ECM-receptor interactions and adhesion molecules (KEGG categories 0451**2**)  Differentially expressed WNT pathway genes in day 10 PANX1−/− organoidsWNT8ADKK4FZD10PRKG2RSPO4
Genes (7): CD4, CLDN6, CNTN2, PCDH8, PCDHA10, PCDHGA10, PCDHGB4

Column: 41420_2023_Article_1774.nxml--WNT_up
Genes (5): DKK4, FZD10, PRKG2, RSPO4, WNT8A

Column: 41420_2023_1774_MOESM1_ESM.docx-2-Adhesion_Up
Caption: differentially expressed genes (231 upregulated, 222 downregulated) in response to PANX1 knockout (Fig. 5B; **Supplementary Data**)  Previous Article File
Genes (16): CD4, CDH15, CDH19, CDH9, CLDN1, CLDN6, CNTN2, MPZ, NCAM2, PCDH7, PCDH8, PCDHA10, PCDHA11, PCDHGA10, PCDHGB4, VCAM1

Column: 41420_2023_1774_MOESM1_ESM.docx-3-WNT_up; 41420_2023_1774_MOESM1_ESM.docx-3-Fold_increase
Caption: differentially expressed genes (231 upregulated, 222 downregulated) in response to PANX1 knockout (Fig. 5B; **Supplementary Data**)  Previous Article File
Genes (14): DKK4, FZD10, PRKG2, RSPO1, RSPO2, RSPO3, RSPO4, SOST, WNT2B, WNT3A, WNT7A, WNT7B, WNT8A, WNT8B
